Paper: PMC5010902 (part 1 of 3)
Gene lists read by software from the paper's tables and supplementary files (Rummagene). Names were converted to human gene symbols, whatever the organism studied; row order is not kept.

Column: supp_evw168_SupplementalTable2.xlsx-BoreoSp-Ensembl_Gene_ID
Caption: Supplementary Data
Genes (442): ABHD6 ABI3BP ACSL5 ADAM23 ADAT1 ADCK1 ADRA1D AGER AHRR AK8 AKAP5 ALDH5A1 ALX3 ANK3 ANKRD1 ANKRD29 ANKRD42 AP1G2 AP2B1 APBB1IP ARAP2 ARAP3 ARHGAP22 ARHGAP26 ARHGAP44 ARMH4 ARPC5 ASPM ATP7B ATP8B1 AURKA B4GALT6 BCHE BDKRB1 BEND3 BFSP1 BLM BMP6 BMP7 BRCA2 BRIP1 C20orf96 C22orf23 C3orf18 CA12 CABP1 CACNA1A CADPS2 CAMK1D CAMK4 CAND2 CARF CATSPERD CBX2 CCDC150 CCDC17 CCDC18 CCDC181 CCDC191 CCN3 CCNB1IP1 CCNE1 CCNF CCNK CD274 CD38 CDC25A CDC25C CDCA8 CDKL4 CDKN3 CENPE CENPN CENPT CEP112 CEP135 CEP72 CETN2 CFAP69 CIP2A CIT CKB CLCF1 CLSTN2 CLYBL CMTM8 COBLL1 CPEB3 CPED1 CRABP1 CRACD CREB3L4 CRYAB CSGALNACT1 CXCL10 CYB561 CYB5D1 CYFIP2 CYP7B1 DAB1 DCK DDIAS DDIT4L DFFB DHRS9 DLX1 DNA2 DNAJA2 DNAJC6 DNASE1 DNM3 DOCK4 DOK5 DOK6 DSC2 DTL DTNA DUSP19 DUSP2 E2F8 ECHDC3 EDIL3 EFHC1 EHD3 ELAPOR2 EMB ENDOV ENO3 EPB41L4A EPHB1 EPOR EPSTI1 EREG ERI2 ESM1 EXO1 EXTL1 F8 FAM180A FAM217B FAM78B FANCC FANCI FANCL FAXC FHDC1 FIGN FOXM1 FSBP GADD45G GALNT14 GAREM2 GAS7 GCH1 GCNT1 GCNT4 GFRA1 GGH GLRB GNAZ GPC5 GPD1L GPR176 GPR63 GPR85 GRAMD1B GRAMD1C GRIA3 GRIK5 GSDME GTSE1 HACD4 HDAC11 HEBP2 HELB HEY1 HFE HGF HOMER2 HPDL HSF2BP HSPB6 HTR1B IGF2BP3 IKZF2 IL17RD IL1A INA INKA2 INPP4B IQGAP3 IREB2 IRF5 ISG15 KCNG1 KCNK12 KCNQ5 KCNT2 KIAA0513 KIAA0753 KIAA1958 KIF11 KIF15 KIF18B KIF23 KIF24 KIF3C KIFC2 KLF12 KLHL25 KNTC1 KYAT3 LDHD LIN7A LPIN3 LRP11 LRP3 LRRC27 LRRC34 LSM1 LYPD6 LZTS1 MAP3K10 MAPK13 MBOAT2 MCAM MCM8 MCTP2 MDFI MECOM MGST2 MKX MMP16 MMS22L MNMIP1 MOB3B MOK MORF4L2 MPPE1 MSR1 MTBP MTCL1 MTNAP1 MXD3 MYBL1 MYBL2 NAPEPLD NCAM1 NCEH1 NDC80 NEDD4 NEIL3 NEK2 NHLRC1 NHSL1 NIPAL2 NIPSNAP1 NMNAT2 NOL3 NPAS2 NPTXR NRIP3 NSMF NTNG1 NUDT13 NXPH3 OBSL1 OGFRL1 OLFML2A OSBPL3 P2RY2 PALM3 PARPBP PASK PATJ PCBP3 PCDH17 PCLAF PCNX2 PCYT1B PDE10A PDE3A PDE3B PDE7B PEX11G PGAP1 PHF19 PIF1 PINLYP PKP2 PKP4 PLBD1 PLCXD2 PLEK2 PLEKHG1 PLPP7 PLXNB3 PNPLA7 POLE POLR3G POMC PPFIBP2 PPP2R2C PRDM8 PRKACB PRR11 PRR36 PRR5L PRSS12 PRUNE2 PSD4 PSRC1 PSTPIP2 PTH1R PTPRD PTPRN PTS PYGL PYROXD2 RAD51B RAD51C RAD54B RALGPS1 RAPGEF4 RARB RASGRP1 RASIP1 RASL11A RASSF1 RCAN2 REC8 REEP2 RELL2 RELT RFESD RGS20 RGS4 RHBDL2 RHOBTB3 RNASE4 RND2 RNF144A RNF144B RNFT2 RTKN2 SACK1D SAMD15 SAPCD2 SATB2 SCAI SCAMP5 SCN2A SCRN1 SDSL SEC11C SEMA3E SEMA4F SEMA6A SEMA6D SESN3 SF3B6 SFI1 SFRP1 SFXN3 SH2D4A SH2D5 SH3YL1 SKA1 SKA3 SLC1A3 SLC22A23 SLC25A13 SLC2A9 SLC37A1 SLC38A1 SLC38A6 SLC4A3 SLC67A2 SLC6A17 SLC7A7 SLC9A9 SLF1 SNAP47 SNPH SOCS6 SOX6 SPATA20 SPATA24 SPATA6 SPIRE2 ST6GALNAC2 STEAP2 STX1A STYXL1 SUCLA2 SUGCT SUGP2 SULT4A1 SYNE3 SYT11 TBC1D2 TCFL5 TEDC1 TENT5C TFAP2A TICRR TM4SF1 TMED2 TMEM117 TMEM143 TMEM144 TMEM220 TMEM37 TMEM8B TNFSF4 TOM1L1 TOX TPPP TRAF1 TRANK1 TRIM46 TSC22D3 TTK TTPAL TXNDC17 UBXN11 UNC13B UPK1B USP35 VASH2 VSTM4 WDR76 WIPI2 WNT5B WWC1 ZBTB37 ZDHHC15 ZFYVE28 ZGRF1 ZNF365 ZNF521 ZRANB3

Column: supp_evw168_SupplementalTable2.xlsx-BoreoSp-Associated_Gene_Name
Caption: Supplementary Data
Genes (439): ABHD6 ABI3BP ACSL5 ADAM23 ADAT1 ADCK1 ADRA1D AGER AHRR AK8 AKAP5 ALDH5A1 ALX3 ANK3 ANKRD1 ANKRD29 ANKRD42 AP1G2 AP2B1 APBB1IP ARAP2 ARAP3 ARHGAP22 ARHGAP26 ARHGAP44 ARMH4 ARPC5 ASPM ATP7B ATP8B1 AURKA B4GALT6 BCHE BDKRB1 BEND3 BFSP1 BLM BMP6 BMP7 BRCA2 BRIP1 C20orf96 C22orf23 C3orf18 CA12 CABP1 CACNA1A CADPS2 CAMK1D CAMK4 CAND2 CARF CATSPERD CBX2 CCDC150 CCDC17 CCDC18 CCDC181 CCDC191 CCNB1IP1 CCNE1 CCNF CCNK CD274 CD38 CDC25A CDC25C CDCA8 CDKL4 CDKN3 CENPE CENPN CENPT CEP112 CEP135 CEP72 CETN2 CFAP69 CIP2A CIT CKB CLCF1 CLSTN2 CLYBL CMTM8 COBLL1 CPEB3 CPED1 CRABP1 CRACD CREB3L4 CRYAB CSGALNACT1 CXCL10 CYB561 CYB5D1 CYFIP2 CYP7B1 DAB1 DCK DDIAS DDIT4L DFFB DHRS9 DLX1 DNA2 DNAJA2 DNAJC6 DNASE1 DNM3 DOCK4 DOK5 DOK6 DSC2 DTL DTNA DUSP19 DUSP2 E2F8 ECHDC3 EDIL3 EFHC1 EHD3 ELAPOR2 EMB ENDOV ENO3 EPB41L4A EPHB1 EPOR EPSTI1 EREG ERI2 ESM1 EXO1 EXTL1 F8 FAM180A FAM217B FAM78B FANCC FANCI FANCL FAXC FHDC1 FIGN FOXM1 FSBP GADD45G GALNT14 GAREM2 GAS7 GCH1 GCNT1 GCNT4 GFRA1 GGH GLRB GNAZ GPC5 GPD1L GPR176 GPR63 GPR85 GRAMD1B GRAMD1C GRIA3 GRIK5 GSDME GTSE1 HACD4 HDAC11 HEBP2 HELB HEY1 HFE HGF HOMER2 HPDL HSF2BP HSPB6 HTR1B IGF2BP3 IKZF2 IL17RD IL1A INA INKA2 INPP4B IQGAP3 IREB2 IRF5 ISG15 KCNG1 KCNK12 KCNQ5 KCNT2 KIAA0513 KIAA0753 KIAA1958 KIF11 KIF15 KIF18B KIF23 KIF24 KIF3C KIFC2 KLF12 KLHL25 KNTC1 KYAT3 LDHD LIN7A LPIN3 LRP11 LRP3 LRRC27 LRRC34 LSM1 LYPD6 LZTS1 MAP3K10 MAPK13 MBOAT2 MCAM MCM8 MCTP2 MDFI MECOM MGST2 MKX MMP16 MMS22L MNMIP1 MOB3B MOK MORF4L2 MPPE1 MSR1 MTBP MTCL1 MTNAP1 MXD3 MYBL1 MYBL2 NAPEPLD NCAM1 NCEH1 NDC80 NEDD4 NEIL3 NEK2 NHLRC1 NHSL1 NIPAL2 NIPSNAP1 NMNAT2 NOL3 NPAS2 NPTXR NRIP3 NSMF NTNG1 NUDT13 NXPH3 OBSL1 OGFRL1 OLFML2A OSBPL3 P2RY2 PALM3 PARPBP PASK PATJ PCBP3 PCDH17 PCLAF PCNX2 PCYT1B PDE10A PDE3A PDE3B PDE7B PEX11G PGAP1 PHF19 PIF1 PINLYP PKP2 PKP4 PLBD1 PLCXD2 PLEK2 PLEKHG1 PLPP7 PLXNB3 PNPLA7 POLE POLR3G POMC PPFIBP2 PPP2R2C PRDM8 PRKACB PRR11 PRR5L PRSS12 PRUNE2 PSD4 PSRC1 PSTPIP2 PTH1R PTPRD PTPRN PTS PYGL PYROXD2 RAD51B RAD51C RAD54B RALGPS1 RAPGEF4 RARB RASGRP1 RASIP1 RASL11A RASSF1 RCAN2 REC8 REEP2 RELL2 RELT RFESD RGS20 RGS4 RHBDL2 RHOBTB3 RNASE4 RND2 RNF144A RNF144B RNFT2 RTKN2 SACK1D SAMD15 SAPCD2 SATB2 SCAI SCAMP5 SCN2A SCRN1 SDSL SEC11C SEMA3E SEMA4F SEMA6A SEMA6D SESN3 SFI1 SFRP1 SFXN3 SH2D4A SH2D5 SH3YL1 SKA1 SKA3 SLC1A3 SLC22A23 SLC25A13 SLC2A9 SLC37A1 SLC38A1 SLC38A6 SLC4A3 SLC67A2 SLC6A17 SLC7A7 SLC9A9 SLF1 SNAP47 SNPH SOCS6 SOX6 SPATA20 SPATA24 SPATA6 SPIRE2 ST6GALNAC2 STEAP2 STX1A STYXL1 SUCLA2 SUGCT SUGP2 SULT4A1 SYNE3 SYT11 TBC1D2 TCFL5 TEDC1 TENT5C TFAP2A TICRR TM4SF1 TMED2 TMEM117 TMEM143 TMEM144 TMEM220 TMEM37 TMEM8B TNFSF4 TOM1L1 TOX TPPP TRAF1 TRANK1 TRIM46 TSC22D3 TTK TTPAL TXNDC17 UBXN11 UNC13B UPK1B USP35 VASH2 VSTM4 WDR76 WIPI2 WNT5B WWC1 ZBTB37 ZDHHC15 ZFYVE28 ZGRF1 ZNF365 ZNF521 ZRANB3

Column: supp_evw168_SupplementalTable2.xlsx-MdSp-Ensembl_Gene_ID
Caption: Supplementary Data
Genes (674): ABCC2 ABHD15 ABLIM3 ABTB3 ACACB ACCSL ACER2 ACKR4 ACKR5 ACOT6 ACOX2 ACP7 ACSM3 ACSS1 ACTC1 ACTN2 ADAM22 ADAMDEC1 ADAMTS15 ADAMTS16 ADAMTS17 ADAMTS8 ADAMTS9 ADAMTSL3 ADAP2 ADCY5 ADGRA1 ADGRD1 ADGRF5 ADGRG2 ADGRL3 ADH6 ADORA2A ADRB3 AGAP2 AGTR2 ALOX15 ALPK3 ALPL ALX4 AMIGO1 AMZ1 ANGPT4 ANGPTL1 ANO1 ANO4 ANO5 AOX1 AP1M2 APOM ARHGAP25 ARHGEF26 ARSG ASB2 ASB9 ASGR1 ASIC2 ATG9B ATP2A1 ATP2A3 ATP6V0D2 ATP8B4 AVPR1A AWAT2 B3GALT1 B3GNT7 BACH2 BCL6B BEND7 BFSP2 BICDL1 BRINP1 BRINP2 BTK C16orf46 C1QC C1orf116 C3 C5AR1 C8orf34 CA13 CA3 CA9 CABCOCO1 CACNA1D CACNA2D2 CACNG7 CAMSAP3 CBFA2T3 CBLN2 CCDC141 CCDC157 CCDC170 CCDC62 CCDC68 CCDC81 CCDC85A CCN5 CCN6 CCRL2 CD101 CD200 CD37 CD53 CD74 CDH1 CDH3 CDH6 CDK18 CDKL5 CELF3 CEP126 CFAP45 CFP CGN CHDH CHST13 CKM CLCN4 CLDN1 CLDN4 CLDN6 CLDN7 CLEC1A CLEC4E CLGN CLIP4 CMPK2 CNGA4 CNR1 CNTN1 CNTNAP1 COBL COL11A2 COL13A1 COL26A1 COL4A3 COL9A2 COLGALT2 COLQ CORO6 CPA5 CPLX2 CPNE9 CPVL CPXM2 CPZ CRYGN CSDC2 CSF1R CTRC CX3CL1 CXCR4 CXorf58 CYB5R2 CYBB CYP2S1 CYRIA DCDC2B DCSTAMP DEF6 DENND11 DENND2C DENND2D DEPP1 DEPTOR DGKB DGKI DHDH DHX58 DKK2 DLK2 DLL1 DNAAF1 DNAJB7 DNAJC12 DOCK10 DOK3 DPEP1 DRD1 DSP DTX1 DUOX2 DUOXA2 DUSP26 DYSF ECRG4 EDA EDAR EDNRB EFR3B EGR2 ELAVL2 ELF3 ELMO3 EMCN ENPEP ENPP2 ENPP5 ENTPD3 ENTREP1 EPCAM EPHA3 EPHX2 EPHX3 EPYC ERBB3 ESRP2 EYA1 EYA4 F10 F12 F13A1 F2 F2RL2 FABP9 FAM124A FAM13C FAM167A FAM184A FAM194C FAM222A FAM3B FANK1 FAR2 FBXO15 FBXW12 FCER2 FGD3 FGD4 FGD5 FGF11 FGF13 FGF6 FGF9 FGFR4 FGG FILIP1 FLRT3 FMNL1 FMO5 FNDC9 FRAS1 FRK FRMD7 FRZB FSCN3 GABRP GALNT15 GALNT18 GALNT5 GAPDHS GATM GDA GDF6 GDF7 GFRA4 GIPC2 GJA4 GMFG GNAL GNG8 GPR183 GPR22 GPR37 GRAMD2A GRIA4 GRIN2C GRM6 GUCY1A1 GUCY1A2 GUCY2C HCN3 HCRT HDAC9 HHIP HHLA2 HID1 HIVEP3 HLA-DRA HOOK1 HOXB5 HOXB9 HPGD HRH4 HS3ST2 HSD11B2 HTR2A HUNK HYKK IBSP IGFLR1 IGLON5 IL10RA IL17B IL17RB IL17RE IL18R1 IL1B IL1RAPL2 IL1RN IL27 IL36R IL7R INPP5D IRF8 ISG20 ISM1 ITGA10 ITGA2B ITGB4 ITGB6 ITGBL1 ITPKA JPH4 KANK3 KANK4 KCND1 KCND3 KCNE3 KCNK15 KCNK5 KCNMB1 KCNQ3 KCNS3 KIAA0408 KIAA1755 KIF21B KLF15 KLF8 KLHDC9 KLHL32 KRT78 LAD1 LAG3 LARGE2 LAT LAX1 LBP LCA5L LDB2 LGI3 LGR5 LHFPL1 LHFPL5 LINGO1 LIPE LMO2 LONRF3 LPAR2 LRATD1 LRFN5 LRP1B LRRC15 LRRC17 LRRC4B LRRK2 LSR LTB LY6G6C MAEL MAK MALL MANEAL MANSC4 MAOA MAP2 MAP3K13 MAP4K1 MASP1 MAST1 MATN4 MBNL3 MCOLN3 MEF2C MEIG1 MEOX1 MERTK MEST METTL24 MPEG1 MPP2 MPP3 MPP7 MSH4 MSI1 MST1 MST1R MTUS2 MYCL MYH11 MYLK2 MYO1F MYO1G MYO7A MYOM1 N4BP2L1 NCCRP1 NCF2 NECTIN4 NEK11 NFATC1 NGEF NGFR NKD1 NKX3-1 NLGN3 NLRC5 NMNAT3 NOD2 NOSTRIN NPHS1 NPL NPNT NPTX2 NR3C2 NRIP2 NTF3 NTN3 NTRK2 NUP210 NUP210L NXPH2 OLFM2 OLFM4 OTUD7A OVOL1 P2RY1 PAK3 PALMD PAPPA2 PAQR9 PARVG PAX8 PBLD PBX4 PCDH1 PCDHAC2 PCSK5 PDE11A PDE8B PDGFB PDK4 PDLIM3 PERM1 PFN4 PGCKA1 PGF PGM5 PHKG1 PHOSPHO1 PI15 PIK3AP1 PIK3R5 PIP5K1B PKLR PKP1 PLCB4 PLCD4 PLCE1 PLLP PLTP PNCK PODXL POPDC2 PPARG PPIL6 PPL PPM1E PPM1L PPP1R9A PPP2R2B PPP4R4 PRDM11 PRLR PRRT1 PRSS53 PRTFDC1 PSMB9 PSTPIP1 PTAFR PTCH2 PTPN22 PTPN5 PTPRC PTPRN2 PTPRO RAB25 RAB27B RAB44 RADIL RASD1 RASGEF1A RASL12 RASSF2 RBM20 RBP4 REEP1 RERG RET RGMA RGS1 RGS16 RGS5 RGS9BP RIC3 RIMS1 RNF125 RNF180 RNF43 ROBO3 ROPN1L RSAD2 RSPH9 RTN4RL1 RUNX3 RXFP1 RXFP3 RYR1 SACK1C SAG SALL4 SAMSN1 SCEL SCN2B SCN3A SCNN1A SCUBE1 SCUBE2 SCUBE3 SDR16C5 SEMA3G SEMA4A SEMA4D SEPTIN4 SERPINB10 SERPINB5 SERPIND1 SEZ6L2 SFRP2 SFRP5 SGCA SH2D3C SHISA2 SLC12A8 SLC13A5 SLC15A3 SLC16A10 SLC16A6 SLC16A9 SLC22A3 SLC2A4 SLC3A1 SLC44A3 SLC47A1 SLC6A15 SLC7A4 SLC7A9 SLCO2B1 SLIT3 SNCAIP SNCB SNCG SNED1 SNX20 SNX22 SORL1 SOSTDC1 SPHKAP SPI1 SPINT1 SPNS2 SPOCK2 SPTBN4 ST14 ST3GAL6 STAB1 STAC STAR STK32A STX1B SULT2B1 SUSD2 SV2A SYK SYN1 SYNDIG1 SYP SYPL2 SYT17 SYTL1 TACR1 TACSTD2 TAFA2 TAGAP TBX6 TBXAS1 TEC TEKT5 TGFA THEM5 THNSL2 THRB TIAM1 TIMP4 TIPE2 TIPE3 TLCD2 TMC7 TMEFF2 TMEM100 TMEM102 TMEM130 TMEM132C TMEM132E TMEM145 TMEM150C TMEM200C TMEM229B TMOD1 TNFRSF9 TNNT2 TOX3 TPD52L1 TRIM14 TRIM63 TRIM7 TRPC3 TSACC TSKS TSPAN11 TSPAN18 TSPAN2 TSPOAP1 TTC22 TTLL11 TTLL8 TTPA TUBA8 TYROBP UNC13D UNC5D UPK1A UROC1 USP44 USP49 USP50 VANGL2 VAT1L VEGFD VSTM2B VSTM2L VXN WDFY4 WFDC2 WIF1 WNK3 WNT10A WNT11 WNT2B WNT6 YBX2 ZBTB7C ZDBF2 ZDHHC23 ZFHX2 ZFHX4 ZFPM2 ZKSCAN2 ZMAT1 ZMYND12 ZNF423 ZNF483 ZYG11A

Column: supp_evw168_SupplementalTable2.xlsx-MdSp-Associated_Gene_Name
Caption: Supplementary Data
Genes (675): ABCC2 ABHD15 ABLIM3 ABTB3 ACACB ACCSL ACER2 ACKR5 ACOT6 ACOX2 ACSM3 ACSS1 ACTC1 ACTN2 ADAM22 ADAMDEC1 ADAMTS15 ADAMTS16 ADAMTS17 ADAMTS8 ADAMTS9 ADAMTSL3 ADAP2 ADCY5 ADGRA1 ADGRD1 ADGRF5 ADGRG2 ADGRL3 ADH6 ADORA2A ADRB3 AGAP2 AGTR2 ALOX15 ALPK3 ALPL ALX4 AMIGO1 AMZ1 ANGPT4 ANGPTL1 ANKRD34A ANO1 ANO4 ANO5 AOX1 AP1M2 APOM ARHGAP25 ARHGEF26 ARSG ASB2 ASB9 ASGR1 ASIC2 ATG9B ATP2A1 ATP2A3 ATP6V0D2 ATP8B4 AVPR1A AWAT2 B3GALT1 B3GNT7 BACH2 BCL6B BEND7 BFSP2 BICDL1 BRINP2 BTK C16orf46 C1QC C1orf116 C2orf81 C3 C5AR1 C8orf34 CA13 CA3 CA9 CABCOCO1 CACNA1D CACNA2D2 CACNG7 CAMSAP3 CBFA2T3 CBLN2 CCDC141 CCDC157 CCDC170 CCDC62 CCDC68 CCDC81 CCDC85A CCN5 CCN6 CCRL2 CD101 CD200 CD37 CD53 CD74 CDH1 CDH3 CDH6 CDK18 CDKL5 CELF3 CEP126 CFAP45 CFP CGN CHDH CHST13 CKM CLCN4 CLDN1 CLDN4 CLDN6 CLDN7 CLEC1A CLEC4E CLGN CLIP4 CMPK2 CNGA4 CNR1 CNTN1 CNTNAP1 COBL COL11A2 COL13A1 COL26A1 COL4A3 COL9A2 COLGALT2 COLQ CORO6 CPA5 CPLX2 CPNE9 CPVL CPXM2 CPZ CRYGN CSDC2 CSF1R CTRC CX3CL1 CXCR4 CXorf58 CYB5R2 CYBB CYP2S1 CYRIA DACH1 DCDC2B DCSTAMP DEF6 DENND11 DENND2C DENND2D DEPP1 DEPTOR DGKB DGKI DHDH DHX58 DKK2 DLK2 DLL1 DNAAF1 DNAJB7 DNAJC12 DOCK10 DOK3 DPEP1 DRD1 DSP DTX1 DUOX2 DUOXA2 DUSP26 DYSF ECRG4 EDA EDAR EDNRB EFR3B EGR2 ELAVL2 ELF3 ELMO3 EMCN ENPEP ENPP2 ENPP5 ENTPD3 ENTREP1 EPCAM EPHA3 EPHX2 EPHX3 EPYC ERBB3 ESRP2 EYA1 EYA4 F10 F12 F13A1 F2 F2RL2 FABP9 FAM124A FAM13C FAM167A FAM184A FAM194C FAM222A FAM3B FANK1 FAR2 FBXO15 FBXW12 FCER2 FGD3 FGD4 FGD5 FGF11 FGF13 FGF6 FGF9 FGFR4 FGG FILIP1 FLRT3 FMNL1 FMO5 FNDC9 FRAS1 FRK FRMD7 FRZB FSCN3 GABRP GALNT15 GALNT18 GALNT5 GAPDHS GATM GDA GDF6 GDF7 GFRA4 GIPC2 GJA4 GMFG GNAL GNG8 GPR183 GPR22 GPR37 GRAMD2A GRIA4 GRIN2C GRM6 GUCY1A1 GUCY1A2 GUCY2C HCN3 HCRT HDAC9 HHIP HHLA2 HID1 HIVEP3 HLA-DRA HOOK1 HOXB5 HOXB9 HPGD HRH4 HS3ST2 HSD11B2 HTR2A HUNK HYKK IBSP IGFLR1 IGLON5 IL10RA IL17B IL17RB IL17RE IL18R1 IL1B IL1RAPL2 IL1RN IL27 IL36R IL7R INPP5D IRF8 ISG20 ISM1 ITGA10 ITGA2B ITGB4 ITGB6 ITGBL1 ITPKA JPH4 KANK3 KANK4 KCND1 KCND3 KCNE3 KCNK15 KCNK5 KCNMB1 KCNQ3 KCNS3 KIAA0408 KIAA1755 KIF21B KLF15 KLF8 KLHDC9 KLHL32 KRT78 LAD1 LAG3 LARGE2 LAT LAX1 LBP LCA5L LDB2 LGI3 LGR5 LHFPL1 LHFPL5 LINGO1 LIPE LMO2 LONRF3 LPAR2 LRATD1 LRFN5 LRP1B LRRC15 LRRC17 LRRC4B LRRK2 LSR LTB LY6G6C MAEL MAK MALL MANEAL MANSC4 MAOA MAP2 MAP3K13 MAP4K1 MASP1 MAST1 MATN4 MBNL3 MCOLN3 MEF2C MEIG1 MEOX1 MERTK MEST METTL24 MPEG1 MPP2 MPP3 MPP7 MSH4 MSI1 MST1 MST1R MTUS2 MYCL MYH11 MYLK2 MYO1F MYO1G MYO7A MYOM1 N4BP2L1 NCCRP1 NCF2 NECTIN4 NEK11 NFATC1 NGEF NGFR NKD1 NKX3-1 NLGN3 NLRC5 NMNAT3 NOD2 NOSTRIN NPHS1 NPL NPNT NPTX2 NR3C2 NRIP2 NTF3 NTN3 NTRK2 NUP210 NUP210L NXPH2 OLFM2 OLFM4 OTUD7A OVOL1 P2RY1 PAK3 PAK6 PALMD PAPPA2 PAQR9 PARVG PAX8 PBLD PBX4 PCDH1 PCDHAC2 PCSK5 PDE11A PDE8B PDGFB PDK4 PDLIM3 PERM1 PFN4 PGCKA1 PGF PGM5 PHKG1 PHOSPHO1 PI15 PIK3AP1 PIK3R5 PIP5K1B PKLR PKP1 PLCB4 PLCD4 PLCE1 PLLP PLTP PNCK PODXL POPDC2 PPARG PPIL6 PPL PPM1E PPM1L PPP1R9A PPP2R2B PPP4R4 PRDM11 PRLR PRRT1 PRSS53 PRTFDC1 PSMB9 PSTPIP1 PTAFR PTCH2 PTPN22 PTPN5 PTPRC PTPRN2 PTPRO RAB25 RAB27B RAB44 RADIL RASD1 RASGEF1A RASL12 RASSF2 RBM20 RBP4 REEP1 RERG RET RGMA RGS1 RGS16 RGS5 RGS9BP RIC3 RIMS1 RNF125 RNF180 RNF43 ROBO3 ROPN1L RSAD2 RSPH9 RTN4RL1 RUNX3 RXFP1 RXFP3 RYR1 SACK1C SAG SALL4 SAMSN1 SCEL SCN2B SCN3A SCNN1A SCUBE1 SCUBE2 SCUBE3 SDR16C5 SEMA3G SEMA4A SEMA4D SEPTIN4 SERPINB10 SERPINB5 SERPIND1 SEZ6L2 SFRP2 SFRP5 SGCA SH2D3C SHISA2 SLC12A8 SLC13A5 SLC15A3 SLC16A10 SLC16A6 SLC16A9 SLC22A3 SLC2A4 SLC3A1 SLC44A3 SLC47A1 SLC6A15 SLC7A4 SLC7A9 SLCO2B1 SLIT3 SNCAIP SNCB SNCG SNED1 SNX20 SNX22 SORL1 SOSTDC1 SPHKAP SPI1 SPINT1 SPNS2 SPOCK2 SPTBN4 ST14 ST3GAL6 STAB1 STAC STAR STK32A STX1B SULT2B1 SUSD2 SV2A SYK SYN1 SYNDIG1 SYP SYPL2 SYT17 SYTL1 TACR1 TACSTD2 TAFA2 TAGAP TBX6 TBXAS1 TEC TEKT5 TGFA THEM5 THNSL2 THRB TIAM1 TIMP4 TIPE2 TIPE3 TLCD2 TMC7 TMEFF2 TMEM100 TMEM102 TMEM130 TMEM132C TMEM132E TMEM145 TMEM150C TMEM200C TMEM229B TMOD1 TNFRSF9 TNNT2 TOX3 TPD52L1 TRIM14 TRIM63 TRIM7 TRPC3 TSACC TSKS TSPAN11 TSPAN18 TSPAN2 TSPOAP1 TTC22 TTLL11 TTLL8 TTPA TUBA8 TYROBP UNC13D UNC5D UPK1A UROC1 USP44 USP49 USP50 VANGL2 VAT1L VEGFD VSTM2B VSTM2L VXN WDFY4 WFDC2 WIF1 WNK3 WNT10A WNT11 WNT2B WNT6 YBX2 ZBTB7C ZDBF2 ZDHHC23 ZFHX2 ZFHX4 ZFPM2 ZKSCAN2 ZMAT1 ZMYND12 ZNF423 ZNF483 ZYG11A

Column: supp_evw168_SupplementalTable2.xlsx-Boreo-Ensembl_Gene_ID
Caption: Supplementary Data
Genes (236): ABI3BP ACSL5 ADAM23 ADCK1 ADRA1D AGER AHRR AK8 AKAP5 ALX3 ANK3 ANKRD29 APBB1IP ARHGAP22 ARHGAP26 ARHGAP44 ATP7B ATP8B1 BCHE BEND3 BFSP1 BMP6 BMP7 BRCA2 C22orf23 C3orf18 CA12 CABP1 CACNA1A CADPS2 CAMK1D CAMK4 CAND2 CATSPERD CBX2 CCDC150 CCDC17 CCDC181 CCDC191 CCNB1IP1 CD38 CDC25C CDKL4 CFAP69 CLYBL CMTM8 CPEB3 CPED1 CRABP1 CRACD CSGALNACT1 CXCL10 CYFIP2 CYP7B1 DAB1 DDIT4L DHRS9 DLX1 DNAJC6 DNASE1 DNM3 DOK5 DSC2 DUSP2 EDIL3 ELAPOR2 EMB EPB41L4A EPHB1 EPOR EPSTI1 EREG ESM1 EXTL1 F8 FAM180A FAM217B FAM78B FHDC1 FSBP GADD45G GALNT14 GAREM2 GAS7 GCH1 GCNT1 GCNT4 GFRA1 GLRB GNAZ GPC5 GPR176 GPR63 GPR85 GRAMD1B GRAMD1C GRIA3 GRIK5 GSDME HACD4 HEBP2 HELB HGF HOMER2 HPDL HSF2BP HTR1B IGF2BP3 IKZF2 IL17RD IL1A INA INKA2 INPP4B IRF5 KCNK12 KCNQ5 KCNT2 KIAA1958 KIF24 KLF12 LDHD LIN7A LRRC27 LRRC34 LYPD6 LZTS1 MAPK13 MCTP2 MDFI MECOM MGST2 MKX MNMIP1 MOB3B MSR1 NCAM1 NHLRC1 NMNAT2 NRIP3 NUDT13 NXPH3 OBSL1 OLFML2A P2RY2 PALM3 PCBP3 PCDH17 PCNX2 PCYT1B PDE10A PDE3A PDE3B PDE7B PEX11G PIF1 PINLYP PKP2 PLBD1 PLCXD2 PLEK2 PLEKHG1 PLXNB3 PNPLA7 POMC PPFIBP2 PPP2R2C PRR36 PRR5L PRSS12 PSD4 PTH1R PTPRN PTS PYROXD2 RALGPS1 RAPGEF4 RARB RASGRP1 RASIP1 RCAN2 REC8 REEP2 RGS20 RGS4 RHBDL2 RNASE4 RND2 RNF144B RNFT2 RTKN2 SAMD15 SCN2A SCRN1 SDSL SEMA3E SEMA6A SEMA6D SESN3 SFRP1 SH2D4A SH2D5 SLC1A3 SLC22A23 SLC25A13 SLC2A9 SLC37A1 SLC4A3 SLC6A17 SLC7A7 SNPH SOX6 SPATA20 SPATA24 STEAP2 STX1A STYXL1 SUGCT SULT4A1 SYNE3 TMEM37 TNFSF4 TOM1L1 TOX TPPP TRAF1 TRANK1 UBXN11 UPK1B VSTM4 ZBTB37 ZDHHC15 ZFYVE28 ZGRF1 ZNF365 ZNF521

Column: supp_evw168_SupplementalTable2.xlsx-Boreo-Associated_Gene_Name
Caption: Supplementary Data
Genes (235): ABI3BP ACSL5 ADAM23 ADCK1 ADRA1D AGER AHRR AK8 AKAP5 ALX3 ANK3 ANKRD29 APBB1IP ARHGAP22 ARHGAP26 ARHGAP44 ATP7B ATP8B1 BCHE BEND3 BFSP1 BMP6 BMP7 BRCA2 C22orf23 C3orf18 CA12 CABP1 CACNA1A CADPS2 CAMK1D CAMK4 CAND2 CATSPERD CBX2 CCDC150 CCDC17 CCDC181 CCDC191 CCNB1IP1 CD38 CDC25C CDKL4 CFAP69 CLYBL CMTM8 CPEB3 CPED1 CRABP1 CRACD CSGALNACT1 CXCL10 CYFIP2 CYP7B1 DAB1 DDIT4L DHRS9 DLX1 DNAJC6 DNASE1 DNM3 DOK5 DSC2 DUSP2 EDIL3 ELAPOR2 EMB EPB41L4A EPHB1 EPOR EPSTI1 EREG ESM1 EXTL1 F8 FAM180A FAM217B FAM78B FHDC1 FSBP GADD45G GALNT14 GAREM2 GAS7 GCH1 GCNT1 GCNT4 GFRA1 GLRB GNAZ GPC5 GPR176 GPR63 GPR85 GRAMD1B GRAMD1C GRIA3 GRIK5 GSDME HACD4 HEBP2 HELB HGF HOMER2 HPDL HSF2BP HTR1B IGF2BP3 IKZF2 IL17RD IL1A INA INKA2 INPP4B IRF5 KCNK12 KCNQ5 KCNT2 KIAA1958 KIF24 KLF12 LDHD LIN7A LRRC27 LRRC34 LYPD6 LZTS1 MAPK13 MCTP2 MDFI MECOM MGST2 MKX MNMIP1 MOB3B MSR1 NCAM1 NHLRC1 NMNAT2 NRIP3 NUDT13 NXPH3 OBSL1 OLFML2A P2RY2 PALM3 PCBP3 PCDH17 PCNX2 PCYT1B PDE10A PDE3A PDE3B PDE7B PEX11G PIF1 PINLYP PKP2 PLBD1 PLCXD2 PLEK2 PLEKHG1 PLXNB3 PNPLA7 POMC PPFIBP2 PPP2R2C PRR5L PRSS12 PSD4 PTH1R PTPRN PTS PYROXD2 RALGPS1 RAPGEF4 RARB RASGRP1 RASIP1 RCAN2 REC8 REEP2 RGS20 RGS4 RHBDL2 RNASE4 RND2 RNF144B RNFT2 RTKN2 SAMD15 SCN2A SCRN1 SDSL SEMA3E SEMA6A SEMA6D SESN3 SFRP1 SH2D4A SH2D5 SLC1A3 SLC22A23 SLC25A13 SLC2A9 SLC37A1 SLC4A3 SLC6A17 SLC7A7 SNPH SOX6 SPATA20 SPATA24 STEAP2 STX1A STYXL1 SUGCT SULT4A1 SYNE3 TMEM37 TNFSF4 TOM1L1 TOX TPPP TRAF1 TRANK1 UBXN11 UPK1B VSTM4 ZBTB37 ZDHHC15 ZFYVE28 ZGRF1 ZNF365 ZNF521

Column: supp_evw168_SupplementalTable2.xlsx-Boreo--Ensembl_Gene_ID
Caption: Supplementary Data
Genes (356): ABHD15 ABLIM3 ABTB3 ACACB ACKR4 ACOT6 ACOX2 ACSS1 ACTC1 ACTN2 ADAMDEC1 ADAMTS15 ADAMTS16 ADAMTS9 ADAP2 ADCY5 ADGRD1 ADGRG2 ADGRL3 ADORA2A ALPK3 AMIGO1 AMZ1 ANGPT4 ANO1 ANO4 ANO5 AOX1 AP1M2 APOM ARHGAP25 ARHGEF26 ARSG ASGR1 ATP8B4 B3GALT1 BEND7 BICDL1 BRINP1 C3 C8orf34 CA13 CA3 CA9 CABCOCO1 CBFA2T3 CCDC157 CCDC62 CCDC68 CCDC81 CCDC85A CCN5 CD200 CD37 CD74 CDH3 CDH6 CDK18 CDKL5 CEP126 CFAP45 CLCN4 CLDN1 CLDN6 CLIP4 CMPK2 CNTN1 CNTNAP1 COBL COL13A1 COL4A3 COL9A2 CORO6 CPZ CSDC2 CSF1R CX3CL1 CYB5R2 DCSTAMP DEF6 DENND11 DENND2C DENND2D DEPP1 DEPTOR DGKI DHDH DHX58 DKK2 DLK2 DNAJC12 DOCK10 DOK3 DPEP1 DSP DYSF ECRG4 EDA EDNRB ELAVL2 ELF3 ELMO3 EMCN ENPP2 ENTPD3 EPHA3 EPHX2 ESRP2 EYA4 F10 F2RL2 FAM124A FAM13C FAM167A FAM184A FAM222A FANK1 FAR2 FBXO15 FGD4 FGF11 FGF13 FGF9 FGFR4 FILIP1 FLRT3 FMNL1 FMO5 FRAS1 FRK FRZB GALNT15 GALNT18 GALNT5 GATM GDA GDF7 GIPC2 GMFG GNAL GPR183 GPR37 GRAMD2A GRIA4 HCN3 HCRT HDAC9 HID1 HOOK1 HOXB5 HOXB9 HPGD HRH4 HSD11B2 HTR2A HUNK HYKK IBSP IGFLR1 IL17B IL17RE IL1B IL1RN IL36R IL7R IRF8 ISG20 ISM1 ITGA10 ITGA2B ITGB4 ITGB6 ITGBL1 ITPKA JPH4 KANK3 KCND1 KCNMB1 KCNS3 KIAA0408 KIF21B KLF15 LAG3 LARGE2 LDB2 LGR5 LINGO1 LIPE LMO2 LONRF3 LPAR2 LRATD1 LRFN5 LRRC17 LRRK2 LSR MALL MANSC4 MAOA MAP2 MAP3K13 MASP1 MBNL3 MEF2C MEST MPP3 MPP7 MTUS2 MYCL MYH11 MYO1F MYOM1 NECTIN4 NEK11 NFATC1 NKX3-1 NLRC5 NOD2 NPL NR3C2 NRIP2 NTRK2 NUP210 NUP210L OLFM2 P2RY1 PAK3 PAPPA2 PAX8 PBLD PBX4 PCDH1 PCDHAC2 PCSK5 PDE11A PDE8B PDGFB PDK4 PGCKA1 PGF PGM5 PHKG1 PHOSPHO1 PIK3AP1 PKP1 PLCB4 PLCD4 PLCE1 PLTP PODXL POPDC2 PPL PPM1L PPP2R2B PPP4R4 PRDM11 PRLR PRTFDC1 PSMB9 PTAFR PTCH2 RAB27B RADIL RASD1 RASL12 RASSF2 RBM20 RBP4 REEP1 RGMA RGS16 RGS5 RIMS1 RNF125 RNF43 ROBO3 RSAD2 RSPH9 RTN4RL1 RXFP1 SAMSN1 SCUBE1 SCUBE2 SCUBE3 SEMA4D SEPTIN4 SERPINB10 SERPINB5 SEZ6L2 SFRP2 SGCA SHISA2 SLC12A8 SLC15A3 SLC16A10 SLC16A9 SLC44A3 SLIT3 SNCAIP SNCG SORL1 SOSTDC1 SPINT1 SPNS2 SPOCK2 ST3GAL6 STAC STX1B SYPL2 SYT17 SYTL1 TACSTD2 TAFA2 TBX6 TGFA THEM5 THNSL2 THRB TIAM1 TIPE3 TMC7 TMEM102 TMEM145 TMEM150C TMEM229B TMOD1 TNNT2 TPD52L1 TRIM14 TRIM7 TSACC TSPAN18 TSPOAP1 TTLL11 TUBA8 TYROBP UNC13D USP49 VANGL2 VAT1L WFDC2 WIF1 WNK3 WNT10A WNT11 WNT2B WNT6 YBX2 ZBTB7C ZDHHC23 ZFHX2 ZFHX4 ZFPM2 ZKSCAN2 ZNF423 ZNF483

Column: supp_evw168_SupplementalTable2.xlsx-Boreo--Associated_Gene_Name
Caption: Supplementary Data
Genes (357): ABHD15 ABLIM3 ABTB3 ACACB ACOT6 ACOX2 ACSS1 ACTC1 ACTN2 ADAMDEC1 ADAMTS15 ADAMTS16 ADAMTS9 ADAP2 ADCY5 ADGRD1 ADGRG2 ADGRL3 ADORA2A ALPK3 AMIGO1 AMZ1 ANGPT4 ANO1 ANO4 ANO5 AOX1 AP1M2 APOM ARHGAP25 ARHGEF26 ARSG ASGR1 ATP8B4 B3GALT1 BEND7 BICDL1 C2orf81 C3 C8orf34 CA13 CA3 CA9 CABCOCO1 CBFA2T3 CCDC157 CCDC62 CCDC68 CCDC81 CCDC85A CCN5 CD200 CD37 CD74 CDH3 CDH6 CDK18 CDKL5 CEP126 CFAP45 CLCN4 CLDN1 CLDN6 CLIP4 CMPK2 CNTN1 CNTNAP1 COBL COL13A1 COL4A3 COL9A2 CORO6 CPZ CSDC2 CSF1R CX3CL1 CYB5R2 DACH1 DCSTAMP DEF6 DENND11 DENND2C DENND2D DEPP1 DEPTOR DGKI DHDH DHX58 DKK2 DLK2 DNAJC12 DOCK10 DOK3 DPEP1 DSP DYSF ECRG4 EDA EDNRB ELAVL2 ELF3 ELMO3 EMCN ENPP2 ENTPD3 EPHA3 EPHX2 ESRP2 EYA4 F10 F2RL2 FAM124A FAM13C FAM167A FAM184A FAM222A FANK1 FAR2 FBXO15 FGD4 FGF11 FGF13 FGF9 FGFR4 FILIP1 FLRT3 FMNL1 FMO5 FRAS1 FRK FRZB GALNT15 GALNT18 GALNT5 GATM GDA GDF7 GIPC2 GMFG GNAL GPR183 GPR37 GRAMD2A GRIA4 HCN3 HCRT HDAC9 HID1 HOOK1 HOXB5 HOXB9 HPGD HRH4 HSD11B2 HTR2A HUNK HYKK IBSP IGFLR1 IL17B IL17RE IL1B IL1RN IL36R IL7R IRF8 ISG20 ISM1 ITGA10 ITGA2B ITGB4 ITGB6 ITGBL1 ITPKA JPH4 KANK3 KCND1 KCNMB1 KCNS3 KIAA0408 KIF21B KLF15 LAG3 LARGE2 LDB2 LGR5 LINGO1 LIPE LMO2 LONRF3 LPAR2 LRATD1 LRFN5 LRRC17 LRRK2 LSR MALL MANSC4 MAOA MAP2 MAP3K13 MASP1 MBNL3 MEF2C MEST MPP3 MPP7 MTUS2 MYCL MYH11 MYO1F MYOM1 NECTIN4 NEK11 NFATC1 NKX3-1 NLRC5 NOD2 NPL NR3C2 NRIP2 NTRK2 NUP210 NUP210L OLFM2 P2RY1 PAK3 PAK6 PAPPA2 PAX8 PBLD PBX4 PCDH1 PCDHAC2 PCSK5 PDE11A PDE8B PDGFB PDK4 PGCKA1 PGF PGM5 PHKG1 PHOSPHO1 PIK3AP1 PKP1 PLCB4 PLCD4 PLCE1 PLTP PODXL POPDC2 PPL PPM1L PPP2R2B PPP4R4 PRDM11 PRLR PRTFDC1 PSMB9 PTAFR PTCH2 RAB27B RADIL RASD1 RASL12 RASSF2 RBM20 RBP4 REEP1 RGMA RGS16 RGS5 RIMS1 RNF125 RNF43 ROBO3 RSAD2 RSPH9 RTN4RL1 RXFP1 SAMSN1 SCUBE1 SCUBE2 SCUBE3 SEMA4D SEPTIN4 SERPINB10 SERPINB5 SEZ6L2 SFRP2 SGCA SHISA2 SLC12A8 SLC15A3 SLC16A10 SLC16A9 SLC44A3 SLIT3 SNCAIP SNCG SORL1 SOSTDC1 SPINT1 SPNS2 SPOCK2 ST3GAL6 STAC STX1B SYPL2 SYT17 SYTL1 TACSTD2 TAFA2 TBX6 TGFA THEM5 THNSL2 THRB TIAM1 TIPE3 TMC7 TMEM102 TMEM145 TMEM150C TMEM229B TMOD1 TNNT2 TPD52L1 TRIM14 TRIM7 TSACC TSPAN18 TSPOAP1 TTLL11 TUBA8 TYROBP UNC13D USP49 VANGL2 VAT1L WFDC2 WIF1 WNK3 WNT10A WNT11 WNT2B WNT6 YBX2 ZBTB7C ZDHHC23 ZFHX2 ZFHX4 ZFPM2 ZKSCAN2 ZNF423 ZNF483

Column: supp_evw168_SupplementalTable2.xlsx-Md-Ensembl_Gene_ID
Caption: Supplementary Data
Genes (318): ABCC2 ACCSL ACER2 ACKR5 ACP7 ACSM3 ADAM22 ADAMTS17 ADAMTS8 ADAMTSL3 ADGRA1 ADGRF5 ADH6 ADRB3 AGAP2 AGTR2 ALOX15 ALPL ALX4 ANGPTL1 ASB2 ASB9 ASIC2 ATG9B ATP2A1 ATP2A3 ATP6V0D2 AVPR1A AWAT2 B3GNT7 BACH2 BCL6B BFSP2 BRINP2 BTK C16orf46 C1QC C1orf116 C5AR1 CACNA1D CACNA2D2 CACNG7 CAMSAP3 CBLN2 CCDC141 CCDC170 CCN6 CCRL2 CD101 CD53 CDH1 CELF3 CFP CGN CHDH CHST13 CKM CLDN4 CLDN7 CLEC1A CLEC4E CLGN CNGA4 CNR1 COL11A2 COL26A1 COLGALT2 COLQ CPA5 CPLX2 CPNE9 CPVL CPXM2 CRYGN CTRC CXCR4 CXorf58 CYBB CYP2S1 CYRIA DCDC2B DGKB DLL1 DNAAF1 DNAJB7 DRD1 DTX1 DUOX2 DUOXA2 DUSP26 EDAR EFR3B EGR2 ENPEP ENPP5 ENTREP1 EPCAM EPHX3 EPYC ERBB3 EYA1 F12 F13A1 F2 FABP9 FAM194C FAM3B FBXW12 FCER2 FGD3 FGD5 FGF6 FGG FNDC9 FRMD7 FSCN3 GABRP GAPDHS GDF6 GFRA4 GJA4 GNG8 GPR22 GRIN2C GRM6 GUCY1A1 GUCY1A2 GUCY2C HHIP HHLA2 HIVEP3 HLA-DRA HS3ST2 IGLON5 IL10RA IL17RB IL18R1 IL1RAPL2 IL27 INPP5D KANK4 KCND3 KCNE3 KCNK15 KCNK5 KCNQ3 KIAA1755 KLF8 KLHDC9 KLHL32 KRT78 LAD1 LAT LAX1 LBP LCA5L LGI3 LHFPL1 LHFPL5 LRP1B LRRC15 LRRC4B LTB LY6G6C MAEL MAK MANEAL MAP4K1 MAST1 MATN4 MCOLN3 MEIG1 MEOX1 MERTK METTL24 MPEG1 MPP2 MSH4 MSI1 MST1 MST1R MYLK2 MYO1G MYO7A N4BP2L1 NCCRP1 NCF2 NGEF NGFR NKD1 NLGN3 NMNAT3 NOSTRIN NPHS1 NPNT NPTX2 NTF3 NTN3 NXPH2 OLFM4 OTUD7A OVOL1 PALMD PAQR9 PARVG PDLIM3 PERM1 PFN4 PI15 PIK3R5 PIP5K1B PKLR PLLP PNCK PPARG PPIL6 PPM1E PPP1R9A PRRT1 PRSS53 PSTPIP1 PTPN22 PTPN5 PTPRC PTPRN2 PTPRO RAB25 RAB44 RASGEF1A RERG RET RGS1 RGS9BP RIC3 RNF180 ROPN1L RUNX3 RXFP3 RYR1 SACK1C SAG SALL4 SCEL SCN2B SCN3A SCNN1A SDR16C5 SEMA3G SEMA4A SERPIND1 SFRP5 SH2D3C SLC13A5 SLC16A6 SLC22A3 SLC2A4 SLC3A1 SLC47A1 SLC6A15 SLC7A4 SLC7A9 SLCO2B1 SNCB SNED1 SNX20 SNX22 SPHKAP SPI1 SPTBN4 ST14 STAB1 STAR STK32A SULT2B1 SUSD2 SV2A SYK SYN1 SYNDIG1 SYP TACR1 TAGAP TBXAS1 TEC TEKT5 TIMP4 TIPE2 TLCD2 TMEFF2 TMEM100 TMEM130 TMEM132C TMEM132E TMEM200C TNFRSF9 TOX3 TRIM63 TRPC3 TSKS TSPAN11 TSPAN2 TTC22 TTLL8 TTPA UNC5D UPK1A UROC1 USP44 USP50 VEGFD VSTM2B VSTM2L VXN WDFY4 ZDBF2 ZMAT1 ZMYND12 ZYG11A

Column: supp_evw168_SupplementalTable2.xlsx-Md-Associated_Gene_Name
Caption: Supplementary Data
Genes (318): ABCC2 ACCSL ACER2 ACKR5 ACSM3 ADAM22 ADAMTS17 ADAMTS8 ADAMTSL3 ADGRA1 ADGRF5 ADH6 ADRB3 AGAP2 AGTR2 ALOX15 ALPL ALX4 ANGPTL1 ANKRD34A ASB2 ASB9 ASIC2 ATG9B ATP2A1 ATP2A3 ATP6V0D2 AVPR1A AWAT2 B3GNT7 BACH2 BCL6B BFSP2 BRINP2 BTK C16orf46 C1QC C1orf116 C5AR1 CACNA1D CACNA2D2 CACNG7 CAMSAP3 CBLN2 CCDC141 CCDC170 CCN6 CCRL2 CD101 CD53 CDH1 CELF3 CFP CGN CHDH CHST13 CKM CLDN4 CLDN7 CLEC1A CLEC4E CLGN CNGA4 CNR1 COL11A2 COL26A1 COLGALT2 COLQ CPA5 CPLX2 CPNE9 CPVL CPXM2 CRYGN CTRC CXCR4 CXorf58 CYBB CYP2S1 CYRIA DCDC2B DGKB DLL1 DNAAF1 DNAJB7 DRD1 DTX1 DUOX2 DUOXA2 DUSP26 EDAR EFR3B EGR2 ENPEP ENPP5 ENTREP1 EPCAM EPHX3 EPYC ERBB3 EYA1 F12 F13A1 F2 FABP9 FAM194C FAM3B FBXW12 FCER2 FGD3 FGD5 FGF6 FGG FNDC9 FRMD7 FSCN3 GABRP GAPDHS GDF6 GFRA4 GJA4 GNG8 GPR22 GRIN2C GRM6 GUCY1A1 GUCY1A2 GUCY2C HHIP HHLA2 HIVEP3 HLA-DRA HS3ST2 IGLON5 IL10RA IL17RB IL18R1 IL1RAPL2 IL27 INPP5D KANK4 KCND3 KCNE3 KCNK15 KCNK5 KCNQ3 KIAA1755 KLF8 KLHDC9 KLHL32 KRT78 LAD1 LAT LAX1 LBP LCA5L LGI3 LHFPL1 LHFPL5 LRP1B LRRC15 LRRC4B LTB LY6G6C MAEL MAK MANEAL MAP4K1 MAST1 MATN4 MCOLN3 MEIG1 MEOX1 MERTK METTL24 MPEG1 MPP2 MSH4 MSI1 MST1 MST1R MYLK2 MYO1G MYO7A N4BP2L1 NCCRP1 NCF2 NGEF NGFR NKD1 NLGN3 NMNAT3 NOSTRIN NPHS1 NPNT NPTX2 NTF3 NTN3 NXPH2 OLFM4 OTUD7A OVOL1 PALMD PAQR9 PARVG PDLIM3 PERM1 PFN4 PI15 PIK3R5 PIP5K1B PKLR PLLP PNCK PPARG PPIL6 PPM1E PPP1R9A PRRT1 PRSS53 PSTPIP1 PTPN22 PTPN5 PTPRC PTPRN2 PTPRO RAB25 RAB44 RASGEF1A RERG RET RGS1 RGS9BP RIC3 RNF180 ROPN1L RUNX3 RXFP3 RYR1 SACK1C SAG SALL4 SCEL SCN2B SCN3A SCNN1A SDR16C5 SEMA3G SEMA4A SERPIND1 SFRP5 SH2D3C SLC13A5 SLC16A6 SLC22A3 SLC2A4 SLC3A1 SLC47A1 SLC6A15 SLC7A4 SLC7A9 SLCO2B1 SNCB SNED1 SNX20 SNX22 SPHKAP SPI1 SPTBN4 ST14 STAB1 STAR STK32A SULT2B1 SUSD2 SV2A SYK SYN1 SYNDIG1 SYP TACR1 TAGAP TBXAS1 TEC TEKT5 TIMP4 TIPE2 TLCD2 TMEFF2 TMEM100 TMEM130 TMEM132C TMEM132E TMEM200C TNFRSF9 TOX3 TRIM63 TRPC3 TSKS TSPAN11 TSPAN2 TTC22 TTLL8 TTPA UNC5D UPK1A UROC1 USP44 USP50 VEGFD VSTM2B VSTM2L VXN WDFY4 ZDBF2 ZMAT1 ZMYND12 ZYG11A
